Paper: PMC12453585 (part 4 of 5)
Gene lists read by software from the paper's tables and supplementary files (Rummagene). Names were converted to human gene symbols, whatever the organism studied; row order is not kept.

Column: elife-96713-supp3.xlsx-BetaT2D-DEGAS_unique-Column1
Genes (1663): MT-ND1, RBBP4, STAT3, COX7A1, LRRC10B, GM2A, CSRP1, HTATIP2, COMMD3, TSPAN9, CNTN4, PSMB6, CALCOCO1, FECH, GRAMD2B, ADCYAP1, DPM2, ANP32B, NECAP1, COX6C, ENO1, APC, CCT5, CAMK2B, ARHGEF12, CALCOCO2, C12orf75, KAT6A, EFNA1, TUBG1, ATRAID, TMEM258, ABCC9, RAC1, TCF3, RAB1A, DYRK1A, VDAC1, YPEL3, MYO1D, WNT9A, COX5B, RNF14, IL6ST, COPG1, GPX3, NDUFAB1, USP22, ZNF91, RAP1A, CCDC28A, C2orf69, RPL37A, DTX3, CALY, FITM2, CDIP1, RPS29, PTPRS, RHOBTB3, TMEM59L, MPV17, HSPB1, SERPINA1, CNRIP1, ATF6, RPS2, P4HB, PSMD13, SPCS3, LIMCH1, PSMC5, RAB7A, RPL36AL, SKIC3, PURA, TRMT112, TCF25, SIX3, COX11, DGCR2, ZMAT3, CD46, FIZ1, ZFAND6, SYNGR3, SH3PXD2A, NR3C1, NTAQ1, NFKBIZ, CCDC6, SPSB1, RHOG, ERAL1, MAPK3, DDX24, MSL1, SLC9D1, TNS3, UNC5B, KIDINS220, STT3B, UBE2F, DEF8, GIGYF1, NFIA, TXNL4A, IARS1, POGK, GNG2, OSTC, ARFGAP3, PIK3R3, APCDD1L, METAP2, NUP210, HINT2, GNAZ, TMX4, CDC50B, ACADM, MPHOSPH6, NDUFA1, FUNDC2, COPS5, FAM76A, SLC4A7, VDAC3, SLC25A39, EIF1, CDC42EP4, NOL3, SIM1, RPL36, MAN1A1, TGFBR3, NSFL1C, HS6ST3, SH3GL2, CWF19L2, SPON2, UBALD2, OCIAD2, ANAPC16, SCAMP3, GALNT10, CIB1, VWA1, PAK3, PCM1, BRD2, PIM3, NDUFC1, APOL6, CCDC92, ERO1A, CAP1, CFL2, SLC39A1, HDIP1, IFI27L2, SMCO4, CAPNS1, NR0B1, RPS6, TRIB1, TCEA2, BMP5, PRR13, CD151, SKIC8, CALM3, DNAJC1, KDF1, RPS19, COL6A1, LAPTM4B, MT-CO1, ANXA7, BIRC2, PPP1R14C, MBNL3, TMEM41B, PFKL, SDK1, TXNL1, COXFA4L3, RNF4, COPRS, PCDH17, NECAB1, EIF1AY, FOXN2, MBOAT7, DSP, MAP1LC3A, DGUOK, AMPD2, RPS17, PDK4, HSD17B10, COPS6, TIMM10B, PLEKHB1, TMED9, NECTIN3, ATP5F1C, ICA1, PCK1, SLIRP, RPSA, BAG2, C6orf136, RETREG2, PKD2, KIF5B, MRPL50, HSPA1B, STXBP5, PRG4, VAMP8, TMCC3, ARL2, FYN, ELMO2, REEP3, RTCB, PPME1, ACADVL, RCOR3, HDDC2, RPS20, POMP, CRMP1, STRIP1, CNOT7, ABRACL, SERPINI1, SEZ6L2, UBE2G1, ACAA2, CD5, ATP6V0E1, ZBTB4, RPS27A, CLIC6, ARL4D, ABHD2, PRELID3B, FOSL2, DAP3, MAFF, SLC37A1, OST4, RNASEH1, ARNT2, TSSC4, RTL6, BNIP3, SRRT, BTG1, ABHD14B, RFK, DCAF13, TENT5C, ISL1, ATP2A3, SMARCA4, CHD1L, SEMA4B, SCG3, ODC1, PLK2, ENTPD3, CAB39, TLCD1, BAG6, EMC7, ATP5F1E, TCEAL9, MAL2, CEP57, TIMM50, SNRPD1, ABCC8, SLC39A9, NDUFA13, NARS1, ZNF395, TMCC1, PSD3, SMPD1, CCT7, NDUFA6, PCLO, GADD45G, TUBGCP2, SLC35B1, CIBAR1, MED6, AGPAT2, PRDX1, CSNK1D, SLC45A3, CIC, U2SURP, SRP72, TMUB2, TMEM59, SNRNP27, ATP5PD, SPCS1, CRABP2, VEGFA, TMEM63C, KDM5C, CMTM7, PARN, ARCN1, MTCH1, MT-ND4, IMPACT, RALGDS, AHCYL2, CNBP, NDUFB1, MYO1B, EXOSC6, SLC7A1, PA2G4, CYSTM1, NENF, TMSB10, DPP6, AKT2, ATP5F1A, LMCD1, YBX1, SEC61G, CIAO2B, ARL4C, PSD, TNFAIP3, ZNF652, GUCY1B1, CHURC1, SNX3, FAR1, ARSA, CTSD, POFUT4, EEF1E1, HINT1, CRTC3, TRIM9, NDUFB7, RPLP0, LMO2, CTNND1, RPN2, ANAPC11, SNRPD2, CHD3, CXXC5, FAAH2, MANBA, GORASP2, TMC4, FAM174A, MED24, TMEM108, GPRC5C, SLC29A4, ALKBH7, STMN1, PITPNA, YWHAQ, MYO6, ABCD3, ATP5F1B, GGCT, TMEM163, MCTP2, NBAS, UTRN, RPL31, POLR2L, DCTD, MARCHF4, NDUFB2, PBX3, EIF3H, CTSF, SHISA5, ATG13, RARA, ITM2B, CMSS1, SDCBP, PSMD10, WBP11, ARID5B, RFX6, ASAH1, AKR7A2, GPR107, SEZ6L, MRPL34, UFM1, CDK2AP2, BCL7B, EIF3I, HOPX, TATDN3, COL27A1, DPYSL3, TAPBP, USP16, ZC3H11A, UBE2D4, PTS, RPL32, PRKCD, IGSF1, MAPK1IP1L, FOXP2, HEXB, USP19, MYO3A, CRYZ, STAU2, HILPDA, GPRASP2, SAR1A, PKM, DUSP5, CMAS, RAP1GAP2, HYCC2, DPYSL2, TPP1, RNF6, RBL2, CD81, ELAPOR2, BRWD3, RTN3, ANXA11, SON, TXLNA, APLP1, SNRNP70, MT-ND2, EIPR1, SYNE2, KCTD3, MOB4, METTL25B, IL17RC, IL6R, ZNF706, KCNH2, FBXO22, GLO1, PPIL1, SND1, GSN, SPAG7, UQCRQ, PPP1R3B, RYBP, DSTN, HDAC9, MAML1, NOP10, GALC, FFAR1, USP9Y, UTP18, TRIR, ENY2, MMRN1, TIMM23, COPS2, CALM2, PEX2, CUX1, MRPS21, PNISR, RRN3, COA1, VPS13C, SDE2, PIN4, IP6K2, TMEM14C, AP3M1, SSBP1, MBTPS1, MMGT1, DHRS3, SNX7, ROBO2, PLEKHB2, NFE2L1, RPS18, LAMTOR4, PPM1A, PELP1, SNRPN, PPP2R1A, NSA2, PHPT1, UQCRC2, C1QBP, CETN2, BACE2, PTPN13, MT-ND5, ATP5IF1, SNX5, SMG9, CDKN2A, ACLY, SEC23B, STX18, CHCHD2, GRB2, HEXA, ATP1A1, TSKU, BCAT2, GLRX2, MMD, CMTM6, CDC42BPA, PSMB1, PPP2R2A, TMSB4X, PLCH2, IL13RA1, TZMP1, TAGLN2, SOCS6, PDGFB, TMED10, CPB1, SLC7A5, FBXO30, TOB1, MTF1, DDX1, PDHA1, ANP32E, CSRNP1, NAA20, MRPL33, CFAP97, YIPF5, FBLN7, STMN2, BROX, RPS27, PRKACA, HIF1A, SUN1, SURF4, SARAF, HNRNPH2, PMVK, C8orf76, TPM3, PSMA7, NANS, NUCB2, TTR, ASCL1, TOMM7, DHRS7B, NPC2, LRRC61, SUCLA2, MZT2B, COPE, PEG10, COX7C, SYT16, SH3BGRL3, KHNYN, CLPS, PSME1, SFT2D2, MAGI1, CCT4, MAN2B2, ARPC2, RDH11, SNAP25, EIF5, SERF2, PRSS1, PFKP, APMAP, CSNK2A1, CMTM4, PPM1H, SMARCD3, ANP32A, AKR1B1, CRYL1, ATP5MG, FBXO3, CD200, PSMB3, ACADSB, THNSL2, RPL10A, MGST2, KDM5D, CISD2, NFATC4, ATP6AP1, CHTF8, VPS26B, DDOST, BCOR, GCG, NMB, PTPRN2, RAB29, EIF5A2, FKBP5, YWHAH, MXD1, ULK1, RPL7A, CAMK2D, RMND5A, NPDC1, RB1, SEC22C, JUND, UBA52, BTG2, NUCB1, ACTN1, TFF3, HMGN1, SMDT1, SOBP, SCP2, DR1, FAM120A, INSM1, DPAGT1, GMPPA, FARSB, METTL5, SACK1H, DNAJA1, CRELD2, OBSL1, ANAPC13, RSU1, PIM2, SORL1, EEF1B2, MAPKAPK3, AP2M1, KISS1R, FOXK1, PIGS, PER2, ENO2, PRUNE2, MBTPS2, SF1, TMEM245, PDIA3, POLR2H, MT-ND6, RPL10, MACF1, PHF8, UCHL1, KANK1, JAK1, UNC5CL, PCYOX1, PFKFB2, KDM5A, MLLT6, MMP24OS, RPS12, ATAD3C, ZNF428, ERO1B, TMEM8B, SLC25A14, CHCHD10, SDF2, RALGAPA1, MLLT11, PKD1, UQCC5, ITGAV, FOS, PLBD2, EP300, MAPRE1, NISCH, FOXA2, REG1A, UBE2D3, CSNK1E, APH1A, B3GNT5, UBE4A, GMEB2, NMRK1, UBL5, PPA1, PNRC1, VOPP1, MOB1B, LTBP3, IGFBP3, DHRS2, TUSC2, RPL7, MATCAP1, RPL18A, KCNK3, MTFR1, RPLP2, TNFRSF21, SELENOS, OARD1, TUG1, RPL13A, SURF1, PARVB, MARCHF7, FBXO34, INS, RPL35A, RPS13, JPT1, SIL1, RPS4Y1, DCTN2, CHRAC1, PCMTD2, TRIO, GNL1, SATB1, GMPR, MRPL2, RPS7, ERGIC3, TIMM17B, MOCS2, CSTB, H2BC21, RPS3A, AP1AR, PLPPR2, THOC7, LAMP1, NDUFS6, LINGO2, RPS4X, EIF2AK1, ABHD3, CDK19, GAD2, AKR1A1, GRAMD4, LAMTOR2, SEC11C, DUSP22, TLE2, RPL19, ATP6V0A1, GHITM, MED21, PPP2R2C, SREBF1, RRM2B, KCNJ11, VCP, TCP1, ATP5ME, EPCAM, SRD5A1, MARK2, ZFYVE27, SDF4, MPP1, PRDX2, AP2B1, RPLP1, PDZD8, MRFAP1, RTN4, PRKAG1, NIPSNAP3A, CFAP36, ORMDL2, RRAGD, PSMC4, STAM2, MT-CO2, PRSS22, CLINT1, RAN, ERH, ATP2C1, PSMD8, LGMN, KCNK16, SF3B5, CDK5R2, UBE2A, NDST1, RHOB, TMEM230, RAB6A, TTC8, WWC3, HIBCH, PDLIM1, BHLHE40, ERLN, FANCF, TAX1BP1, NAXE, APLP2, RRP15, IQSEC1, NRP2, SPRYD4, ARNT, EIF4E3, GMFB, SPEN, GPX4, EIF4G1, SACM1L, PSMA5, CANT1, CFL1, TSPAN2, TAOK1, MDH2, DAZAP1, ZSWIM7, TNPO2, DAP, HMGB1, KIAA1191, ATP5PF, PGRMC2, NDRG4, CLDN4, GJD2, DDX3Y, RTL8C, ACVR1B, DNAJB9, ADM, USP11, UVRAG, KMT2A, RAB11B, UBA2, NCAM1, ATP5MF, PSMD11, SOCS1, NUB1, NECTIN2, SYT17, UBC, SHB, ANTKMT, LRPAP1, DAD1, GLCCI1, EIF3G, PPID, FAM53C, DPM3, NDUFAF8, OSTF1, SUPT6H, HSPD1, RGS4, COMMD10, ZNF688, MLXIP, PSMB7, TNFRSF1A, ABL2, UBE2J1, KRT10, SYT11, TOM1L1, KLC1, ARLN, NEURL1, PERP, CBR4, RASGRF1, COX7B, TNS1, NPTX2, SYF2, CDIPT, ZNF451, PCDHB16, LUC7L2, GTF3A, AFDN, VWA5A, NPAS2, RPL35, MDH1, SNAPC3, DDR1, LMO1, A1CF, WBP2, IGFBP4, QTRT1, MRPS23, MRPS27, FKBP11, RPL14, YIPF4, SMOC1, CCNT1, UBE2I, RPL22, TAMM41, SEPTIN7, COX14, ZFP36, HSP90AB1, RHOQ, NKX2-2, BEX3, PRCP, EGR1, CD320, ATP6V1E1, MDK, CCNY, TARS1, NUDT19, YWHAZ, MCHR1, PSAP, SFR1, UVSSA, POMC, SPP1, CRIP2, PLOD3, TM2D3, DNAJC5, CTRB2, BUB3, PLEKHA6, TWF2, BCKDK, FXYD5, NDUFS3, ITGA3, SEC22B, NOP16, GPD1L, ATP9A, MACROH2A1, MRPL18, UBL4A, RDH10, NAT14, ENOPH1, STAMBP, ST8SIA3, SV2A, RAP1GDS1, RPL23, TBC1D22A, UBE2K, FBL, SAFB, FYTTD1, MT-ND4L, SLC30A7, SF3B2, PTPRF, PDAP1, PDCD6, RPS25, APP, SERP1, SH3BGRL2, EDEM1, SNX27, IDI1, NPTXR, LSM7, ECPAS, SIPA1L3, ATP5MJ, STX16, PTK2, LNPEP, LGALS3BP, RIMBP2, TRO, BMS1, COMMD7, NDUFAF3, ALDH18A1, NCOR2, EIF3K, TOR1AIP1, TMEM33, TMEM14A, UBE2V2, JTB, MLXIPL, SLC2A3, RPL39, ERF, C2orf76, POLR1C, ANGPTL4, SH3GLB2, RXRB, P4HA1, MAP2, SLC15A4, WSB1, EIF4B, WDFY2, CLN5, TRMT9B, CDH10, GOLM1, GOSR2, CST3, SLC17A6, ADAMTSL2, TSPAN1, SRP9, PSMB5, STK4, DDX5, DHRS7, DNAJB4, LDHA, PDIA6, MCUR1, HMBS, TENM3, VLDLR, RPS9, DYNLRB1, RAB10, SCD, SETD5, IMPA2, RPL18, CD276, PCNP, APEX1, LRRC8A, ELP4, ZNF22, RPS19BP1, DNAJB11, NKX6-1, LIN7C, GNS, COX5A, B4GALT2, C9orf78, TRMU, MAP1A, MT-ND3, TALDO1, ILF2, ATP5MK, C17orf58, OSBPL10, C1orf122, RBM10, CNOT6, STXBP1, PALLD, PGM2L1, PPL, CERK, PFN2, CPA1, SRM, SST, KRT8, CDH1, PSMD5, ACTR2, AOPEP, HSPA5, CPD, FNIP2, CDV3, SLC29A1, PIP4K2C, NDUFA5, PPT1, GNB5, KCND3, CELA3A, GSTO1, HACD2, ATP6V1F, RPS3, ELOB, ZDHHC2, SCFD1, TSHZ2, TSC22D1, LNPK, SNTA1, TMEM109, TLE3, GCA, SELENOF, CITED2, RALA, ACAD9, VKORC1, GLRX5, B4GALT3, ABHD12, SESN1, SYT7, AKT1, LYPLA1, TRAPPC3, PABPN1, NIPSNAP2, SNU13, CCNL1, PKIA, SLC39A6, CLSTN3, PSMB2, BZW2, NRCAM, ZNF121, TDRP, KLF10, RDH14, PRMT2, SEMA6A, ETS1, SYP, TCAIM, ITM2C, PAFAH1B2, MLF2, NAP1L5, PPP1R3C, TGFB1, PGK1, LDOC1, SRP14, CAPS, ST3GAL6, PRKAR1B, SCAMP1, MAN2A1, RPL6, SSR3, GMPPB, ZNF260, NFIL3, FOXP4, PLD3, CNTN5, NEO1, EIF5A, CASP7, ELAVL4, PSMA3, CBFA2T2, IFI27L1, LAMC2, AK4, TUSC1, GCH1, SEMA4C, PTTG1IP, IDH1, DNAJC16, ARPC1B, RNF128, TCTA, ITFG1, RPL5, HMOX2, RPL28, TBL1XR1, GANAB, RPL27A, DNAJB1, RPS15A, SCN1B, BMF, PSME3, CAMLG, C1D, MLIP, FOXO3, PLOD2, MOGS, TCERG1L, STX3, EMC4, TMEM64, GFM1, MAP3K5, MLLT10, ATP6V1A, TMEM147, ZNF503, SPC25, STARD4, COA3, CELF1, PSMD14, SDF2L1, THYN1, ST3GAL1, PLA2G1B, TAOK3, SHROOM1, SFXN4, INA, SPRYD3, RPS27L, ACAT1, C1QL1, ALCAM, TSPAN3, ARFGEF1, DYNLL1, GAMT, YPEL2, CHLSN, ZNF331, SLC39A14, SUSD4, BSPRY, LSM5, BRK1, PIGP, SLC35A5, MAFB, CD14, S100A6, KIAA0513, DIP2C, SCD5, PRPF19, NUPR1, CAPN2, COX8A, DDAH1, OAZ1, SLC25A5, PJA2, DDIT4, CREBRF, ARF4, CCNG1, TM9SF2, RBPMS, ADGRG1, PCBD1, RIN2, BCL2L13, SLC6A6, PRKRA, PTPN18, RPL34, MGST3, CDC42SE2, PFDN2, SMIM30, PROX1, PAFAH1B1, ST14, SLC43A2, CCNL2, SRPRA, AMPD3, CYB5A, FRYL, HNRNPAB, ZSCAN18, PBXIP1, ATP5MC1, KCNMA1, CCSER2, UQCC2, SLC8A1, CPNE1, BCL6, STMN3, RNF141, ETNK1, GALNT2, ZNF579, RABAC1, DNAH5, IGBP1, NLRP1, PDPR, LAMTOR1, COX17, GOT2, MIDN, PGD, HDLBP, AHDC1, RPL12, TMEM106B, GABARAPL1, SLC17A5, SNRPC, GAA, RANBP6, MAPK13, LYRM7, RPS14, COX7A2L, BEX5, MXI1, NRDC, BCAP31, AEN, CNIH2, CCNI, CEBPD, AKAP1, ITPK1, MSRA, NDUFA12, NAV1, OAT, FARSA, EIF4E, TMEM132D, REG1B, SMARCA2, JKAMP, VPS29, GAREM1, ARL1, GLIS3, EPB41L3, NDEL1, CLIC1, TPPP3, RIIAD1, IQGAP1, PRRC2A, COPS7A, RNF181, FAM91A1, SDHAF2, PNMA1, KLF13, WSB2, TICAM1, RNF167, SAP18, HIGD1A, ALDH1A1, FGFR1, MANF, OLFM2, CHN1, PLA2G4C, EI24, SART3, VWDE, ISCA2, ETFB, MRPS33, IFT74, ANXA6, LSR, MORF4L1, GRPEL1, HSD17B12, BET1, ZMYND11, BLVRA, TIMM17A, RAB14, MACO1, TMEM238, DUT, WDR82, MEAF6, H4C3, RPL30, CTSZ, TRNP1, KIF5C, ECE1, CPLX1, VAMP3, UBE2QL1, ATP6V0D1, FUCA1, H2AZ1, LMBRD1, STX1A, UQCR11, TPD52L2, THRB, MIEF1, RETREG1, RPH3AL, MTRFR, PCGF5, C12orf57, AARS1, MRPL20, VMP1, PDLIM4, SH3D19, TMEM106C, WNT4, PRKAR1A, SELENOW, SGMS2, GCNT4, RNF7, TPT1, RAB21, MATCAP2, RNF208, ZNF407, IP6K1, OLIG1, CLDN12, ZC3H7A, HSD17B4, CHL1, NDUFA3, TXNDC12, TUBA4A, PGAP4, PAM, PRKACB, SYNPO, PTGS2, ETFDH, CAPZA2, HLA-B, EIF2S3, ELL2, SNRPG, SAR1B, FICD, HDAC1, ATP5MC3, SGSM3, UBA3, MPC1, RANBP1, PAN2, EIF5B, GREB1, LSAMP, KIF5A, NF1, MED27, GSTA4, SENP1, SLC8A2, HNRNPC, RTF2, BLOC1S6, ARF3, HDAC5, SUGP2, RPL38, SELENOT, KLHL41, MARK1, F11R, PROS1, BTBD10, ETS2, TMEM60, SUMO3, SNX12, TAF9, SUGT1, PPM1K, ALPK3, AACS, LRP10, GRSF1, ITGB8, OTUB1, TAGLN3, ATP6V1B2, CTNNA2, PRDX3, SEC61B, SERBP1, FSTL4, CTRB1, SAMD1, SEC11A, TPI1, NACA, PRRC1, RASSF4, FTH1, KIFC3, FXYD3, CPNE3, ELF3, HERPUD2, MRPL42, CABP7, MRPL51, VPS28, PRPS1, SCARB2, SLC7A2, NSMCE1, NDUFB9, HDAC2, PSMC3, TAF9B, CDC50A, TIMM8B, S100A11, UBB, PHIP, ETV5, CERS6, KDELR2, ARPC5, SPTSSA, TM7SF3, BOLA3, EIF4A2, ARG2, CHMP2A, NUPR2, NDUFB4, NDUFV3, EMC10, PHYH, MRPS18B, ASNSD1, TXN, PDIA4, PLXNB2, SCGN, CYCS, HTT, HLA-A, TBC1D9B, GRM4, PNMA8A, TMEM138, CNDP2, PLXNA2, OGT, HMGN5, AMZ2, MFF, RBKS, RPL41, ARMH3, OLFM1, NDUFB3, ASAP1, CFDP1, FKBP1A, SEMA5A, CLSTN1, GRN, PREB, BCAM, AK3, IDS, SBDS, SLC25A3, ZBTB20, GRB7, PRSS2, IFI6, CHPF, UBA1, SRP19, C5orf24, EEF1A1, RPL4, LDLR, COX6B1, PFN1, EVI5, POLR2K, RFNG, N4BP2L2, PCYT1A, MSI2, DDX21, QNG1, CLDN3, PSENEN, P3H3, DLD, CAPZB, UBFD1, RPL3, ABL1, RNF103, PABPC1, C2CD4A, TIMP1, QSOX1, RIMS2, TMEM51, NOL4, RPL37, GRIA3, DGKZ, IL20RA, CHD7, DCUN1D4, CDH2, MT-ATP8, PTDSS1, PITHD1, PARL, GRAMD1A

Column: elife-96713-supp3.xlsx-Obese_vs_lean_beta_cells-Gene_symbol
Genes (1103): STX1A, NDUFS6, ABLIM1, RPL11, NDUFB4, QPCT, CLSTN3, TNS1, SRP14, SCD, PDLIM1, MTCH1, JAK1, RAB33B, OST4, TMEM14A, WSB1, MOGS, RPL12, SHISAL1, DST, COX14, AEBP2, ZYX, VAPA, DZIP3, CRABP2, GADD45B, H1-0, INSM1, AOPEP, EHD1, ANO5, RABGAP1L, OTULINL, SLC7A1, LAMC2, TAF15, PFN2, BEX5, SORL1, SF3B5, MTSS1, TMEM209, ZMAT2, GNS, RPL23, CALM2, NEMF, GNG4, UNC5CL, SEC24D, TSPAN1, ABCC8, AMPD3, C2CD4A, FUCA1, CAPZA1, INHBA, PEA15, ARLN, CDV3, ZFP36, MACO1, COMMD9, FAR1, GNG7, HDAC9, EEA1, SCAMP1, ALDH1A1, SNU13, DGCR2, NLRP1, THUMPD1, NMB, PAPOLA, TMED2, MDK, ELOB, TTC3, GADD45G, RPS12, COA3, TSC22D1, JUND, CHP1, MRPL34, HMOX1, HMGA1, HSPB1, ARL4D, OAZ1, AURKAIP1, EIF1, PLP2, SEMA5A, RPS3A, COPRS, GNAZ, CBFB, LRPPRC, GAPDH, IGF1R, AATF, SNRPB, THYN1, EEF1B2, RNH1, PRDX3, CEBPB, SCN1B, TENT5A, RHOBTB3, ACTN1, PLEKHO1, SDHAF2, TCF25, CREB3, BAG3, AP2S1, SEC13, ATP1B1, MLEC, SYF2, STRN3, UFC1, IGBP1, SOBP, TIAL1, PPM1H, FNIP2, ARL6IP1, RNF6, PPY, TTR, RCOR3, SYNE2, EIF3L, ADCYAP1, VGF, RIN2, USP9Y, TSHZ2, PCDH17, GCNT4, COPZ1, FOSL2, PLXNB2, HSD17B12, MTPAP, SCFD1, ANXA2, MBD2, TRIB3, TIMP1, BTBD3, DUSP5, IGFBP5, RMND5B, GPRC5C, BMF, SH3BGRL2, TULP3, C11orf58, APOOL, ANP32B, RPL15, CIAO2B, BHLHE40, ZKSCAN1, FOS, POLR1D, SH3BGRL, DDAH1, HSPA5, LNPK, CHGB, MIDN, HLA-E, MAPRE1, AHSA1, RPN2, PTGS2, RPL37A, RPL39, EIF3E, UBR2, IGFBP4, USO1, SMU1, SULF2, RBM6, TIMP2, TMSB4X, ATP5F1D, PRMT1, APLP2, TMEM134, RPS18, TRIM59, PPM1K, RPS29, PTK2, TUSC3, PTP4A1, PRELID3B, ATRAID, IFI6, ATRX, LIN7C, CDS2, NR1D1, CXCL8, HMGB1, BCL6, CD164, RPL35A, DCTN3, NMRK1, SCGN, ATP6V0E2, PSMA4, RPSA, CTBP1, TCEA2, PYCR2, ORC3, TMEM59L, SLC9B2, PFDN2, FBL, MAPK10, ERLIN1, ADNP, RCBTB2, RPS27A, RETREG1, BROX, HEPACAM2, CBX4, RHOQ, CIRBP, DCUN1D4, PAPSS2, KLC1, NAA15, UBL5, SORT1, CDK5R2, BCL2L13, RPL14, NKX2-2, COPB2, CCNG1, VDAC1, SHISA5, ETS2, REEP3, RNF128, TESC, TMEM163, APC, PSMB1, VPS41, SMAD2, COX7B, PTDSS1, APP, SIX3, FAM120A, SOCS3, ZC3H11A, APH1A, TMX1, PCSK1, SYT13, UBA3, MAFA, SAMD8, PAFAH1B2, COX6B1, PPP1R9A, GRB2, ENDOD1, CLIC1, CHD1L, CARMIL1, ACTN4, REG1A, TSPYL1, RPL19, C2CD4B, CAMLG, TOR1AIP2, MORF4L1, AP3M1, AACS, UCP2, SOX9, TBCA, TNFRSF12A, SEC22B, NKX6-1, ENTPD3, FKBP9, KLF10, POFUT4, MAP1A, WSB2, SART3, IL6R, CNIH1, PNP, RNF13, NHLRC2, YKT6, TP53BP1, SLC39A1, MYH9, PSMC6, CTSL, JAGN1, WDR45B, G3BP1, RASSF6, ERP29, ZNF518A, ISCU, OXA1L, TLE5, PIM2, SMARCA5, MATR3, RPS19, USP38, RPL28, UNC5D, IQGAP1, PPP2R5C, MXI1, KCNJ6, EYA3, VEGFA, TFF3, MOB1B, FKBP3, ZNF91, SESN2, HM13, VOPP1, RPS23, SOD2, DAAM1, ANP32A, UBB, MAN1A1, LRRFIP2, LMO1, RABAC1, EDF1, PCSK1N, CLTB, ANXA6, PCMTD1, UNC79, ATP6V1F, ZNF579, CTTN, CACUL1, ENPP2, TUBA1B, ANP32E, PFKP, RPS16, SLC25A26, SRP9, CELF1, KAT6B, LAPTM4A, CCDC34, SYNGR3, SKIC3, CAPZB, SERPINA1, TUBB, NT5DC3, TBL1XR1, BAG4, PEG10, SLC39A9, SYT5, PRSS22, ECEL1, SRSF6, RPS5, S100A11, RPL27A, MRLN, SCD5, PCYT1A, SHISAL2B, WFS1, TMOD2, PRSS2, EI24, CALM3, SCARB2, HSPD1, LAPTM4B, FSTL4, EIF4G1, FAM76A, VWA1, ZFAND2A, WDR83OS, PARL, SCAMP2, ARHGEF3, ANKRD10, HSPA1A, TRPM7, FTH1, NUDT2, CEP350, PDX1, CLDN4, ACAT1, CELA3A, NANS, MRPL27, EMP3, TMOD1, PRDX2, TSSC4, HNRNPA0, ZNF121, RING1, RPS11, COX11, MYADM, SOCS1, FNDC3B, HNRNPH3, SF3B1, ERO1A, MAX, SPSB1, SMIM29, GPM6A, VAMP2, GADD45A, IDS, SNRPD2, TXLNA, STT3A, SLC30A8, DGUOK, KHDRBS1, TAOK1, AGT, FAU, JUN, SLC29A4, ST3GAL1, STAT5B, CLDN7, GDAP1, PKM, MAPK3, DDIT3, MT-ND3, EGR1, REG1B, RTN4, CAMK2D, HELZ, PPIA, P4HB, PSMB8, SMOC1, AQP3, EIF2S3, EIF2S1, ATP6V1G1, MANF, RASD1, SPON2, GOLM1, MED28, SLC25A34, KDELR1, CDK16, CENPB, LMCD1, RPL21, EIF4E, IER3, UBA6, PPIP5K2, OGT, MAP2K1, JKAMP, LIMCH1, CNDP2, DBI, RPL7A, PITPNC1, RPL23A, TVP23B, NUCKS1, MRPS21, SLC7A8, PPME1, UBE2I, C1GALT1C1, SNX2, TOM1L1, ARID2, HNRNPUL1, CHRAC1, TMEM70, CIB1, SEZ6L2, BEX3, GCG, PLOD2, TMED4, SAR1B, HP1BP3, CBX6, NAPA, DUSP1, PPP1R15A, CAPZA2, LRPAP1, STAT2, POLR2G, SSR2, ACTB, INPP1, B3GNT5, CD46, KDELR2, SPINK1, POMP, EEF2, RSRC2, YIF1A, GLG1, YPEL2, SLC30A7, FGD4, PTEN, PIM3, CSDE1, ITM2B, UBE2J2, MT-CO1, CASR, RWDD2B, DPYSL2, BNIP3, PLCXD3, TPM3, PCP4, SLC3A2, SMIM14, NBEA, DNAJC12, TOB1, ESYT1, CXADR, HADH, ELMO2, ANXA7, CDK2AP2, MAP3K5, TULP4, RPS4X, ARL5B, MT2A, SET, DAZAP1, THBD, CCNI, KCNMA1, CDC42BPA, RAB11B, TMED9, QSOX1, NUDT19, ATP5PO, HSPA8, RPL7, SETD5, CCT5, CCT7, CD63, PHB2, CTNNB1, BET1L, C6orf136, PARVB, SNAP91, PRSS23, RPS9, NDUFA5, TNFRSF21, IAPP, PNMA8A, SIL1, RPL9, SEC11C, ZNF451, TMEM258, MED27, PHKB, NCOA3, IL17RA, UBC, SLC39A14, SHTN1, HLTF, JUNB, GNAS, SPC25, ERO1B, NSMCE1, PLEKHB2, PON2, SAR1A, C19orf53, HINT1, SETX, SEMA4B, ASPH, DNAJC1, RALGDS, LITAF, KCNK3, COMMD10, CPA2, SURF4, RPL18, H1-10, EML4, HSPA4, ANXA11, TRIM28, CDC37, DNAJC3, MT-CO2, RPS19BP1, FBXO3, SERF2, RAB5C, LRBA, IGFBP3, CCT2, RBCK1, THAP5, ZDHHC2, THRAP3, PAN3, ELF3, SNX13, ST18, TXNL1, G6PC2, ZCCHC3, F3, TUBG2, TAF9B, PSMA3, CBR4, RNF103, PLAGL1, PPP6R3, PPP1R1A, C14orf132, SYNGR2, OAT, TMCC3, DDR1, CPNE3, PAK1IP1, LCN2, CHCHD2, YARS1, WDFY2, PNRC1, ATP5F1C, NFKBIA, ODR4, UBR4, SLC4A10, CHL1, SAP18, DDX5, TRIQK, UBA52, COX7A1, MRPS23, CNTN4, SELENOS, PNMA2, AGO1, MCTS1, IDI1, AP3B1, COX5A, TAGLN2, CDKN1C, LMNA, DR1, CAPNS1, UNC80, UBALD2, CFAP97, GTF2E2, PHACTR2, RPL38, PDS5B, FAM162A, ARPC4, TENT5C, RPLP0, PTPRF, CYP4V2, CNTN1, C12orf75, TMEM132D, RPL10, BRK1, HIPK2, CD59, TPI1, CTSZ, CSRNP1, GSTA4, METTL9, TRIB1, MAFB, HACD3, TPD52L2, VMP1, PPP3CA, CDKN1A, TUBB2B, FNIP1, PPP1R3C, PMF1, NDUFA6, PHPT1, EEF1A2, RBM15B, RASGEF1B, COPG1, CACNB2, XPO5, RPL6, BAG6, MAN1C1, PTGFRN, PRKCA, ACTG1, HERC1, SNRNP70, YWHAQ, PLA2G1B, MARVELD2, KLF9, CEBPG, NUDT3, GRN, HLA-A, SMCO4, SPP1, RPL13, EPAS1, C12orf57, EIF4B, BTG1, ZNF428, GMPR, GSTO1, DUSP4, TNS3, ATP5MC2, PACSIN2, INO80D, TMED3, HNRNPH2, PRR13, SH3GLB1, NAMPT, CPB1, SDF2L1, MAFF, FAM234B, WEE1, SRSF10, MAPT, YWHAH, FAM53C, SRSF3, HILPDA, C6orf62, SMAD9, TGM2, PLK2, GNB1, MMP24OS, PBXIP1, TSPAN3, VWA5A, ASAH1, TZMP1, TRMT112, RHOG, RAB11A, CFL1, TSPYL2, TFRC, ROBO2, MEAF6, DIP2C, ETS1, ATF3, SLC7A5, CHGA, TMEM176B, CLPS, TRIR, ZBTB20, CXXC4, ZNF395, CDC42EP3, DPM2, KRT10, ELP4, UBE2R2, RPL5, ERH, MT-ND4L, RGS16, NDEL1, ZFAND6, MYT1L, CBX5, HDGF, TCEAL3, ATP6V0E1, PDE8B, ATP5PB, TSEN34, SSRP1, THOC2, BCLAF1, NKAIN1, RBBP8, RPS24, ATP6V1E1, CEBPD, TBC1D24, PITPNA, GRSF1, CSNK2B, RPL35, ID1, DNAJB1, ABL1, PFKFB2, AKAP9, FLOT1, DDX24, ABCA5, CPA1, PLD3, TNRC6B, GNL1, RPLP2, SF3B2, NUCB1, MGST3, VKORC1, RDH11, HNRNPH1, ZFAND3, PEMT, ZSCAN18, KIAA0930, RARA, CMTM6, SYT14, RPL27, TPT1, DUSP22, TMEM33, EMD, HLA-B, CTRB1, SMARCD3, NCOR2, PPP1CB, NAA20, RHOA, PIAS1, ACP3, DLK1, PPDPF, IFI27L1, ID3, RDH10, TERF2IP, WSCD2, ABHD12, C11orf68, SUGT1, CHMP2A, RPS27, C17orf58, HTATIP2, ARPC1B, ACAD9, WARS1, PPP1R12A, SERTAD1, NPY, RAB22A, HNRNPC, DNAJC30, MT-ND6, CAMK2B, SSB, LMAN2, GAD2, FXYD5, JTB, NENF, DLD, YWHAZ, AMPD2, MAST3, ANKH, LAMP2, CDH1, GSN, SF1, LDOC1, PNLIP, B4GALT3, CHMP4B, CLDN3, YY1AP1, ECE1, SLX4IP, POMC, HSP90B1, SELENOT, CD14, MCC, BRD8, TNFRSF1A, DPYSL3, APBB2, SLC30A4, RNF167, SYNPO, RCAN2, ALKBH5, CFDP1, ALPK3, ETFB, STAT3, RPL32, RPL3, MRPL42, HSPA1B, CPLX2, SGCB, ANAPC13, PTP4A3, TLK1, DCPH1, CHORDC1, SYNGR4, ETFDH, AP2B1, CXXC5, CUTA, DEPP1, TRAF3IP2, PCDH7, MEIS1, DNAJC16, DNAJB9, MDH2, TMEM51, ADM, STBD1, DDIT4, CADPS, PER3, HS6ST3, TMEM248, EIF4A3, CLK1, KCNH2, COTL1, DDAH2, CRYBA2, SERPINA3, TBC1D22A, EIF4A2, CSTB, RBBP4, NDRG1, TM4SF4, FIZ1, GCA, FAM171B, BACE2, RASSF4, ISL1, SNX27, MOSPD3, ELMO1, HERPUD1, ZFYVE27, ARHGAP1, MAPKAPK2, WDR25, SYT16, NDUFAF3, RO60, SLC35A5, NDUFS3, PKIA, TMEM109, C2orf68, CST3, RPL8, CDIP1, ETNK1, PRPF19, MAPK1IP1L, PRG4, TINF2, ATP6AP1, CITED2, MSI2, EEF1A1, OLFM1, COL27A1, MYOM1, SYNJ2BP, SLC15A4, PEG3, SUMO1, CNBP, CIROZ, PRUNE1, DDX3Y, CD200, RTL8C, RAP1GDS1, CTRB2, PTPRH, EFNA5, SUCLA2, LAMP1, AARS1, COPE, IMP4, NECTIN1, LONP2, RPN1, ARID4B, PDIA4, BLVRA, TMEM230, LURAP1L, COLGALT1, TMEM176A, PTTG1IP, GDF15, RNF10, CHST9, VPS72, LRP10, CTSA, KLHL41, RAB21, RTL8A, UBE2V2, PSMA7, AK3, GABARAPL1, HOPX, PRSS1, RPL26

Column: elife-96713-supp5.xlsx-DEGAS_comp-Unnamed_1
Genes (707): CSNK1E, NAA20, RFNG, PLA2G1B, U2SURP, BEND6, TOR1AIP1, AKAP12, MCUR1, IP6K2, GCNT4, IGBP1, BCAP31, ZNF22, SLC17A6, ARL4C, ITGB8, HDLBP, MAML1, PKD1, MED27, TSPAN5, PMVK, FAM53C, LAMC2, COPS5, FUNDC2, SF3B5, UVRAG, NAT14, UBE2QL1, ITM2C, N4BP2L2, RAB29, RAB21, EIF3H, SOX9, BCOR, ACADM, TAMM41, KLF9, SON, CPLX1, NDUFA3, CXADR, KISS1R, PSME1, SELENOT, JAK1, EIF4E3, TIMM50, CLPS, KDM5C, TIMP1, CIBAR1, COPS6, THNSL2, PIK3R3, SOBP, TENT5C, ELL2, MT-ND2, ETNK1, NMRK1, FIZ1, TZMP1, DEF8, NIPSNAP3A, ATP6V1B2, GNG2, ROBO2, TMCC3, PPID, DGKZ, CIC, CALU, ASCL1, GUCY1B1, OSBPL10, CMTM4, RDH11, SH3GLB2, NFATC4, USP16, SLC8A2, TRNP1, VMP1, MARCHF4, LRRC10B, HEPACAM2, PRKACA, UBL4A, CBFA2T2, AP3M1, PELP1, TXLNA, KLF10, APEX2, DUSP1, IMPACT, TCEAL9, ZNF407, MAPK13, CCNT1, AACS, NKX2-2, FOXA2, NDUFB7, EIF2AK1, PEG10, RANBP6, EIPR1, SNTA1, SDF2, MRPL50, SAP18, ZFYVE27, TPD52L2, CAPZA2, KLHL41, ITGA1, NISCH, RIIAD1, PTDSS1, TAOK3, SFR1, CLIC6, NDUFS6, CUX1, PRMT2, STX1A, NDUFV3, SLC17A5, PRKAR1B, TXNL4A, CAPNS1, ORMDL2, PDIA3, SRP9, EIF4E, SSBP1, CAMLG, DUSP22, CD320, GAPDH, NMB, RPN2, GPX2, SERPINI1, HADH, LAMTOR4, CAB39, FOSL2, DNAJC16, MRPL42, SMG9, STXBP5, GGCT, LRRC8A, NSMCE1, BUB3, RBBP4, ST6GAL1, SRRT, DDAH1, MTF1, NUDT19, WWC3, ARSA, SEMA4C, DNER, TAGLN3, NDUFB3, NDUFB1, PDAP1, IP6K1, ATP5F1A, RSU1, ISCA2, AKAP1, CDKN2A, BAG2, RBKS, DCTD, HIBCH, STMN1, ATP5MF, HS6ST3, PLCH2, PLEKHB1, PCM1, GMPR, VAMP8, EXPH5, GAMT, BCAT2, FANCF, CTSF, KIF5C, SPRYD3, SH3GL2, EMP3, FOXO3, LAMTOR2, SV2A, SLC15A4, ZC3H7A, ZMAT3, STT3B, WSB2, UCHL1, PPM1A, HDAC1, SENP1, SRD5A1, MYO1B, STRIP1, AP2M1, OTUB1, HMBS, GFM1, YWHAH, PGAP4, NDUFAF8, TGFBR3, TLCD1, KDM5D, TMEM106C, LIMCH1, SMIM30, MT-CO1, GREB1, SRM, EMC10, UTP18, DIPK2A, LMO2, SELENOF, PFN2, ERLN, THRB, FECH, PHF8, MRPS18B, MRPS27, FKBP5, LYRM7, FITM2, EEF1E1, JPT1, ABCA1, MAFF, FKBP11, A1CF, QTRT1, ETFB, HYCC2, SEMA6A, BRWD3, AKR1B1, SNX7, DNAJC1, ACAD9, PABPN1, STK4, MAST3, GRAMD4, ANGPTL4, GRSF1, SLC37A1, PARVB, CSRP1, MAGI1, UVSSA, PROS1, TLE2, HACD2, FAM174A, CPA1, NDUFB2, VDAC3, CANT1, FAAH2, KIF26B, MPHOSPH6, FBXO34, PTPN13, ASAP1, DPYSL2, CALM2, KIAA0513, IGSF1, KANK1, RPL36, TMEM59L, MOGS, CLIC1, PIGS, OLFM1, LRRC61, VPS26B, CD46, ST3GAL1, TMEM245, TICAM1, GADD45B, SUN1, FOSB, ERO1B, PRPF19, HOPX, LYPLA1, PPP1R14C, SYF2, SPRYD4, IMPA2, SLC2A2, SEMA5A, TENM3, SMAD9, CFAP36, TMEM132D, MOCS2, UQCR11, PSMB7, BLVRA, CRYL1, PAFAH1B1, COX8A, ABRACL, H4C3, ULK1, HNRNPH2, AKR7A2, TNFRSF1A, NCOR2, ERF, MANBA, PDLIM4, RTN3, HIGD1A, ATP5F1B, ANTKMT, MATCAP2, CHMP2A, CNIH2, C1orf122, NRP2, CDCP1, ATP5MC1, SLC2A3, TMEM8B, IFI27L2, ANP32B, TRO, TMEM51, ATP5MJ, TUSC2, CRELD2, PPME1, ZNF688, ZBTB20, EFNA1, CFL2, CHD3, UNC5D, CRMP1, MLLT10, SLC35A5, MBTPS2, PRKRA, F11R, EIF3K, DGKB, CD200, LGMN, ZNF652, PARN, CTRB1, PPP2R2C, TMSB10, VPS13C, GLRX2, POLR2L, ATG13, CRABP2, ABHD2, SLC8A1, UBC, SLIRP, RBL2, TMEM147, GCA, ACAT1, AHCYL2, CASP7, TRPM3, MMRN1, UBE2F, ARL1, SIM1, USP19, EIF5A2, LSM7, UQCRC2, ERAL1, CWF19L2, POGK, RPL23, ELAPOR2, LRRTM3, SH3D19, CDH10, RTF2, COX5A, GLO1, NDUFAB1, SDF4, PSMC5, COL6A1, RHOB, IQGAP1, C12orf75, FXYD3, DNAJC5, PCK1, TRMT9B, ATAD3C, AKT2, HDAC5, STARD4, MAL2, TLE3, ZNF331, STAU2, PIGP, KCTD3, ELOB, PSMC4, TNFAIP3, MLLT11, RNF141, TOM1L1, PDPR, GRIN2A, PGRMC2, COMMD7, SFXN4, S100A6, NDUFA12, UBALD2, EEF1A1, SUPT6H, SPAG7, USP9Y, MAPKAPK3, COPS7A, PPY, KHNYN, SYT16, SGIP1, BMF, YWHAQ, NFE2L1, APCDD1L, ARL2, TOB1, MMD, SNRPD1, BMS1, MAP2, CEP57, FBLN7, AKR1A1, PCYT1A, RPLP2, TUG1, ARPC2, CNGA3, NRDC, APC, APH1A, PRDX2, TBC1D9B, MEAF6, CMTM7, MMGT1, ASB9, NDUFS3, NDUFA5, POLR1C, MCHR1, PURA, CSRNP1, YIPF4, NTAQ1, BRK1, OARD1, UBE2K, GIGYF1, PROX1, COXFA4L3, HEXB, CHCHD10, FAM91A1, CDC42BPA, ARMH3, PDGFB, TRAPPC3, GRB7, NSA2, SCD, HDIP1, EP300, TUSC1, PSMB6, ARPC1B, ELMO1, APBB3, PSME3, INA, OLIG1, ASAH1, MSRA, MBNL3, PTS, METAP2, GMPPB, SDK2, GOT2, ADM, CDH2, ENTPD3, INS, WNT9A, HSD17B4, ETS2, PCDHB16, NDUFC1, CSNK1D, WSCD2, RDH14, VPS28, COMMD3, RTL6, PA2G4, KAT6A, RPL18A, NECAB1, STX18, CREBRF, RANBP1, TUBG1, BEX5, ARNT2, UBE2D4, SERPINA1, PNMA8A, KDF1, FBXO3, UBB, SPEN, NDUFB4, ARRDC3, TMEM108, TMEM63C, NDST1, WDR82, GMFB, SURF1, MARK2, ABCC9, SURF4, MBTPS1, KCNMA1, CHLSN, SFT2D2, GMEB2, NFIA, COA3, SPTSSA, CELF1, SYNGR3, SDK1, THYN1, DCTN2, TRIO, NPTXR, DLD, RHOQ, NEXMIF, ACTR2, RNF103, FAM76A, COPE, CPNE3, PCBD1, LIN7C, COX5B, TCTA, SUGP2, HDDC2, PSMD5, SPC25, RNF208, POLR2H, CCSER2, NFIL3, IFT74, BLOC1S6, PDLIM1, NDRG4, HINT2, GNAZ, NT5DC3, PRKAR1A, UBL5, TAGLN2, OSTF1, NLRP1, LINGO2, CMSS1, GALC, C2orf76, ZNF260, EIF5B, MAN2B2, TMEM138, PDE3A, CNOT6, SMARCA4, GTF3A, DCUN1D4, KDM5A, KIFC3, NUPR1, RYBP, CHL1, RBPMS, STAM2, FXYD5, CRYZ, CCNL1, SACK1H, OAT, SAMD1, ZNF503, CDK19, BZW2, ATP5F1C, TRMU, NFKBIZ, BAG6, RCOR3, SLC25A14, BCL2L13, TMX4, RALGAPA1, SEC22C, TIMM17B, TDRP, PEX2, ARNT, LNPK, DPYSL3, RPS29, CD5, ETFDH, CNOT7, H2BC21, SCD5, CNTN4, PPP1R3B, HMGN5, ELP4, CAPN2, PLOD3, C17orf58, POFUT4, TXNDC12, PRG4, CCNL2, SNRPD2, GLIS3, SETD5, TGFB1, WSB1, KCND3, CNTN5, WBP11, SH3BGRL2, CDC50B, ALKBH7, SCAMP1, CTNNA2, TSKU, TCF3, COX6B1, INSM1, FBXO30, ECPAS, SYP, ZFAND6, TAF9, PSMD14, QNG1, LNPEP
